Gene lists read by software from the paper's tables and supplementary files (Rummagene). Names were converted to human gene symbols, whatever the organism studied; row order is not kept.

Genes (19): AGFG1 ANKHD1 ANKRD17 CNOT4 HNRNPR NUP153 NUP214 NUP54 NUP58 NUP62 NUP88 NUP98 POM121 RAE1 RANBP2 TCF12 TMEM131 UNK ZNF326
Column: nihpp-2024.04.25.587017v1.nxml-Table_2-Gene

Paper: PMC11071493
